Source: Rummagene, which extracts columns of genes from supplementary tables. Genes are given as human symbols even where the study used another organism, and not in the table's order.

Genes (741): A4GALT, ABCA2, ABCA3, ABCB9, ABCC6, ABCD1, ABHD10, ABHD17C, ABI2, ACACB, ACCS, ACTL8, ACVR2A, ADAM15, ADAMTS13, ADGRL1, ADGRV1, ADM2, AFAP1, AFDN, AFF2, AFF3, AGGF1, AGPAT4, AGRN, AGTRAP, AIG1, AK1, AKAP9, ALDH2, ALDH3A2, ALDH4A1, ALDH7A1, ALDOC, ALKBH7, AMOTL1, ANK2, ANKRD20A1, ANKRD34A, ANKRD36, ANKRD36C, ANKS6, ANPEP, APCDD1, APOC1, APOE, APP, AQP1, ARHGAP21, ARHGAP26, ARHGAP32, ARHGAP44, ARHGAP5, ARRDC3, ASGR1, ASIC3, ASPSCR1, ASS1, ATN1, ATP5MF-PTCD1, ATP6V0A1, BACH2, BCAR3, BCAT2, BCKDHA, BCL2A1, BCO2, BEND5, BMP3, BMP8B, BRICD5, BRSK1, BTLA, C1orf198, CACHD1, CACNB3, CALCRL, CALHM5, CALHM6, CAMP, CAMSAP2, CAND2, CAPS, CASK, CASP4, CASZ1, CATSPERG, CAVIN1, CAVIN2, CBR1, CBS, CBX7, CCDC146, CCDC24, CCDC74A, CCDC74B, CCDC85C, CCDC91, CCL17, CCL22, CCL4, CCNE2, CCR6, CD151, CD163, CD1C, CD1D, CD209, CD226, CD24, CD300A, CD44, CD63, CD83, CD86, CDC14B, CDK18, CDKL5, CDON, CELSR1, CEND1, CEP126, CERCAM, CFAP251, CHFR, CHRNG, CHST12, CHST6, CIBAR2, CKB, CKMT1A, CLCN7, CLMN, CLSTN3, CLTCL1, CLYBL, CMPK2, CMTM7, COMMD3-BMI1, CORO2A, CORO2B, CPLX2, CR1, CSF1R, CSGALNACT1, CTNNA1, CTPS2, CTSB, CTSD, CUEDC1, CXCL9, CYB5A, CYB5R2, CYBB, CYSTM1, DCK, DDAH1, DDR1, DDR2, DDX60L, DERL3, DGAT2, DHRS3, DISP2, DLGAP4, DMPK, DMTN, DNAH2, DNAJC6, DNALI1, DNASE1L2, DNASE2, DOCK6, DOK4, DPH6, DST, DUOX2, EAF2, ECI2, EFCAB13, EFEMP2, EGFL8, EGR2, EGR3, EHD3, EIF5AL1, ELFN2, ELL3, EML2, EMP2, ENAM, ENGASE, ENTPD2, EPHB6, EPOP, ETHE1, ETV5, EVI2B, EXD3, EXO5, F11R, F5, FAAP20, FABP5, FAM114A1, FAM227A, FAM234B, FAM78B, FAN1, FAT4, FBXL2, FBXO32, FBXO4, FCGRT, FCN1, FCRL1, FCRL2, FCRL3, FERMT2, FGFR1, FGFR4, FGFRL1, FGL2, FHL2, FHOD3, FICD, FILIP1, FKBP14, FKBP9, FMNL2, FOXH1, FRMD4A, FRMD5, FSCN1, FSD1, FSTL1, FUBP1, FUCA2, FUT2, FUT7, FYB1, GAB1, GABBR1, GALNT12, GALNT18, GAPT, GASK1B, GATAD1, GATM, GBP1, GBP2, GBP3, GDPD3, GGT1, GIPR, GLMP, GNG11, GOLGA6L9, GPAT2, GPC2, GPR155, GPR160, GPRIN3, GREB1, GRHL2, GRIN2C, GSDMB, GSDME, GTF2B, H1-0, H1-2, H2AC15, H2AC21, H2AC6, H2AC7, H2AC8, H2BC10, H2BC11, H2BC12, H2BC13, H2BC14, H2BC17, H2BC3, H2BC4, H2BC5, H3C11, H3C4, H3C8, H4C12, HACL2, HAPLN3, HBG2, HDAC9, HDHD3, HEBP1, HENMT1, HERC5, HES1, HEXB, HHEX, HK1, HLA-DRB5, HNRNPF, HOOK2, HOPX, HOXB4, HSD17B1, HSF4, HSPA1A, HSPA2, HTR3A, ICOS, IFIT1, IFIT5, IFITM1, IGF1R, IGF2, IGF2BP1, IGFBP7, IGSF3, IGSF6, IL32, IMPACT, INA, INAFM1, INPP5A, IRF7, ISLR, ISYNA1, ITGB3, ITSN1, JAG2, JAM2, JAM3, JSRP1, JUP, KALRN, KANK1, KBTBD8, KCNC4, KCND1, KCNJ11, KCNJ14, KCNMA1, KCNQ1, KCNT1, KCTD15, KCTD3, KEL, KIAA0513, KIAA1217, KIF26B, KLF15, KLHL14, KMO, KREMEN2, KSR1, KYAT1, LBH, LIME1, LIMS2, LLGL2, LMCD1, LMNB1, LMO2, LMTK3, LPAR2, LRFN4, LRP11, LRP2BP, LRRC75A, LRRC8B, LRRK2, LSAMP, LSM6, LTBP4, LXN, LYSMD2, LZTS3, MAMDC4, MAP2K6, MAP3K13, MAP3K20, MAPK11, MAST1, MBOAT2, MBOAT7, MCC, MCRIP2, MCTP1, MFGE8, MGST3, MIB2, MMP1, MMP19, MMP7, MMP9, MNDA, MPIG6B, MPP1, MPST, MROH6, MS4A1, MS4A6A, MSRB2, MTHFR, MTUS1, MUC20, MUC5B, MVB12A, MVD, MYADM, MYH10, MYO15A, MYO6, MZF1, NAALADL2, NAPRT, NAV1, NCALD, NECAB3, NECTIN1, NELL2, NEO1, NFATC4, NFE2L3, NFIA, NIBAN3, NLRP11, NLRP4, NME3, NMT2, NOL3, NOL4L, NPAS1, NPDC1, NPHP3, NPIPA5, NPIPB11, NPIPB12, NRG2, NRIP2, NUCLEOLIN, NUDT14, NUDT8, NUMBL, NUTM2G, NXPH4, OAS3, OBSCN, OPRL1, OPTN, ORAI2, OSBP2, OSBPL3, OSMR, OTOA, OTUD7B, OVGP1, PACS2, PAIP2B, PARM1, PARP15, PCBP3, PCBP4, PCCA, PCED1B, PCNA, PDE1B, PDE6B, PDP2, PER1, PFKFB4, PGGHG, PGM2L1, PGPEP1, PHGDH, PHLDB3, PIEZO2, PIGW, PIK3AP1, PIK3R5, PLA2G15, PLA2G4C, PLAG1, PLAU, PLCXD1, PLD3, PLEKHF1, PLEKHG4, PLEKHH3, PLOD3, PLXNC1, PMFBP1, POFUT4, POLE2, POR, POU6F1, PPARA, PPFIA3, PPFIBP1, PPP1R13L, PRADC1, PROCA1, PRR5, PRSS16, PRX, PRXL2B, PSEN2, PSTPIP1, PTAFR, PTDSS2, PTP4A3, PYHIN1, QPCT, QPCTL, QPRT, QSOX1, RAB17, RAB4A, RAB4B, RAB8B, RAC3, RASA4, RASGEF1B, RB1CC1, RBM3, RBMS2, RCN3, RDH13, REEP2, RENBP, RETREG1, RFC3, RGPD8, RGS16, RGS9, RHBDL1, RHD, RHOBTB1, RHOV, RHPN1, RIMKLB, RIN3, RMDN2, RNF144B, RNF215, RNF24, RORA, RP2, RPL22L1, RRBP1, RTN2, RUBCNL, S100A4, S100A6, S100A9, SALL2, SAP25, SAPCD2, SARDH, SCNN1D, SCUBE3, SDC4, SELE, SELENOM, SELENON, SELP, SEMA6B, SERPINA1, SGK1, SGSH, SH2D3A, SH3BP5, SH3PXD2A, SH3RF1, SHROOM3, SIPA1L2, SIRPA, SKIL, SLBP, SLC13A4, SLC16A3, SLC16A4, SLC17A5, SLC25A23, SLC25A29, SLC25A53, SLC27A1, SLC2A13, SLC2A8, SLC35E3, SLC35E4, SLC37A2, SLC38A12, SLC3A2, SLC67A1, SLC6A9, SLC7A11, SLFN11, SMIM14, SMN2, SMPDL3B, SNX18, SNX20, SNX9, SORBS2, SPAG16, SPARCL1, SPATC1L, SPDYE2, SPDYE3, SPEG, SPINT1, SPINT2, SPIRE1, SPN, SPNS3, SPRED2, SPRED3, SPRN, SRCIN1, SRGN, ST3GAL6, STAT1, STAT5A, STEAP3, STK3, STOX2, STRC, STXBP1, SULT1A1, SULT1A3, SVIP, SYNGR3, SYNJ2BP, SYP, SYT12, TANC1, TARS3, TBC1D32, TBC1D8, TBC1D9, TBKBP1, TCAF2, TCAP, TCEA2, TCEAL8, TECPR1, TENT5C, TESC, TEX9, TGFBI, TGM2, THRA, TIMP3, TIPE1, TJP3, TLR7, TMEM123, TMEM161A, TMEM63C, TMEM91, TMOD1, TMTC1, TMTC2, TNFRSF17, TNFRSF1A, TNFSF8, TNIP3, TNNT2, TNRC6C, TNXB, TP53I11, TPRN, TRAF3IP2, TRIB3, TRIM22, TRIM34, TRIM55, TRIM56, TRPV2, TSPAN11, TSPAN15, TSPYL4, TSTD1, TTYH3, TUBB2A, UAP1L1, UBALD1, UHRF1, UNC13B, UPK3BL1, UPP1, USHBP1, USP40, VANGL1, VCAM1, VCAN, VEGFA, VGLL3, VILL, WIPI1, WNT10A, WNT5A, XK, YIPF2, YPEL1, ZBED3, ZBTB20, ZBTB8A, ZCCHC18, ZCCHC24, ZFHX2, ZFHX3, ZFP3, ZIK1, ZNF225, ZNF227, ZNF234, ZNF280D, ZNF287, ZNF292, ZNF302, ZNF331, ZNF350, ZNF354C, ZNF385B, ZNF506, ZNF528, ZNF619, ZNF628, ZNF711, ZNF717, ZNF84, ZNF841, ZNF860, ZNF880, ZNRF1, ZSCAN12, ZXDA
Column: LSA-2021-01355_TableS3.xlsx-Table_S3-Unnamed_1

Genes (193): ABR, ACVR1, AFF2, AFF3, AICDA, AQP3, ARHGAP17, ARHGEF26, ASB13, ATP1A3, B3GLCT, BACH2, BCAS4, BCL6, BMP7, CADPS, CASP10, CAV1, CBS, CCDC110, CCL3, CCL4, CCL4L2, CCR2, CD22, CD24, CD37, CD72, CD79A, CD79B, CD84, CELSR1, CHI3L1, CRIP1, CTPS2, CYRIA, CYTH3, D2HGDH, DCC, DIRAS1, DST, DTX1, DTX4, EGR1, EGR2, ELL3, EML6, EPB41L2, ETS2, FADS3, FAM167A, FAM81A, FCER2, FCRL1, FCRL3, FHOD3, FNDC3B, FOXP1, FRY, GASK1B, GBP5, GCSAM, GLCCI1, GNAL, GNAZ, GOLGA8A, GPM6A, GPNMB, GPR155, GPRIN3, HCAR3, HELZ2, HGSNAT, HIPK2, HLA-DQB1, HRK, IFI44L, IFNG, IKZF2, IL4R, IL5RA, IQGAP2, IRF8, ISG15, ITM2C, IZUMO4, JAZF1, JCHAIN, KANK2, KCNMB4, KCTD7, KIF26B, KLK1, LDAF1, LILRA4, LPP, LTBP1, LY9, MAST4, MCC, MME, MOB1B, MPEG1, MS4A1, MT2A, MTUS2, MX1, MX2, MYBL1, MYO1E, NAB2, NCKAP1, NCKAP5, NEIL1, NFATC1, NIBAN3, NR4A1, NT5C3B, OAS3, OSBPL10, PALLD, PCDH9, PCDHGC3, PDGFRA, PECAM1, PERP, PHC1, PLAC1, PLEKHG1, POU3F2, PRKCE, PTPRG, RAPGEF5, RASAL1, RASGEF1B, RGCC, RHOBTB2, RIMKLB, RIMS2, RNASE6, RNF144B, ROR1, SCARB2, SCIMP, SCRN1, SGPP1, SH3TC1, SHANK2, SIGLEC10, SIRPA, SLC15A3, SLC1A1, SLC30A4, SLC43A2, SLC4A10, SLC9A7, SMIM14, SMPDL3B, SNRPN, SOX5, SPP1, SPTBN2, SSTR2, ST3GAL6, STAC3, STK39, STXBP6, SUGCT, SYAP1, SYBU, SYT12, TAS1R3, TBXAS1, TCL1A, TENT5C, TEX19, TGFB1, TIMD4, TNFRSF13C, TRAF5, TRANK1, TSC22D1, TSPAN12, TUBB3, UNC13B, VNN1, WASF3, WNT2B, XCR1, XK, ZDHHC14, ZNF608, ZNF831
Column: LSA-2021-01355_TableS7.xlsx-Table_S7-Table_S7_Differentially_expressed_genes_between_rituximab_treated_and_untreated_BL740NSG_mouse_tumor; LSA-2021-01355_TableS7.xlsx-Table_S7-Unnamed_1

Genes (492): ABCG4, ABTB2, ACACB, ACTN1, ACVR2B, ADARB1, ADCY9, ADD2, ADGRF1, ADGRL1, ADH1B, AFF2, AFF3, AGAP1, AHNAK, AKAP12, ALDH7A1, ALPK2, ALPK3, AMOTL1, ANGPTL6, ANK1, ANK3, ANKMY2, APOBEC3B, APOE, ARHGAP31, ARHGAP44, ARHGEF28, ARID3A, ARK2C, ARRB1, ART4, ASPH, ATP2B4, AZGP1, B3GAT1, B3GNT9, BAHCC1, BATF, BATF3, BCL2, BCL2A1, BHLHE40, BID, BMP3, CA12, CACNA1C, CACNB3, CALN1, CATSPERH, CCDC50, CCDC80, CCDC9B, CCL22, CCL3, CCL3L1, CCL3L3, CCL4, CCL4L2, CCND2, CCR7, CD109, CD163, CD209, CD226, CD274, CD300E, CD34, CD4, CD40, CD44, CD58, CD6, CD70, CD80, CDH13, CDH23, CELSR2, CFAP54, CFAP74, CHI3L1, CHI3L2, CHRNA4, CHST15, CILP, CKMT1A, CMPK2, COL27A1, COL6A3, CPEB4, CPNE2, CR1, CR2, CRISPLD2, CSF3R, CSRNP3, CTSB, CTSH, CYB561, CYB5R2, CYP46A1, DBN1, DDIT4, DDX60, DISP2, DNAAF1, DNAAF9, DNAJA4, DNAJB4, DNASE1L3, DNM1, DOCK5, DTX3L, DUSP16, DUSP5, DYSF, EBI3, ECHDC2, ECI2, EFCAB12, EIF4A2, ELK3, ELL2, EML6, EMP3, ENAM, ENPP2, EPSTI1, ERBB3, ERO1B, EXD3, FAIM2, FAM124A, FAM131B, FARP1, FAT2, FAT3, FBXO40, FCER1G, FCGR3A, FCGRT, FCRL1, FCRL4, FGD4, FLT4, FMO5, FN1, FNBP1, FNDC3A, FRMPD3, FSCN1, FYB1, GBP1, GBP2, GBP4, GDF15, GFRA1, GJC1, GNG2, GOLGA6L1, GOLGA6L22, GPAT2, GPR132, GPR183, GPRC5A, GRAPL, GRIK3, GRIN2A, GRIN2B, GRIN2C, GRM4, GTF2IRD1, GUCY1A2, H2BC12, H2BC12L, H2BC5, H2BC9, HCAR3, HEMGN, HERC6, HGF, HHIP, HIC1, HLA-DQA1, HLA-DQA2, HMCN2, ICAM1, ID3, IFI35, IFI44, IFI44L, IFI6, IFIH1, IFIT1, IFIT3, IFITM1, IGFN1, IGSF6, IL10, IL1R2, IL2RB, IL2RG, IL4I1, IL6ST, IL7R, ILDR2, INKA2, IQGAP2, ISG15, ITGA11, ITGA2B, ITSN1, JAK2, JAML, JUNB, KAZN, KCNA2, KCNB1, KCNH1, KCNJ12, KCNJ6, KCNK12, KCTD19, KIAA1549, KIAA1549L, KIF3C, KLF15, KLF2, KLK1, KREMEN1, KSR2, LAMB2, LAMP3, LFNG, LGALS1, LGALS3BP, LIPG, LMNA, LOC122526780, LRP1, LRP6, LRRC49, LTA, LY6E, LY75, LY75-CD302, LZTFL1, MAP10, MAP1B, MAPK8IP2, MAPT, MCAM, MCF2L2, MDGA1, MFGE8, MGAM, MICAL2, MIMS2, MLLT3, MLYCD, MMP9, MPIG6B, MS4A14, MS4A6A, MTARC1, MTERF2, MUC12, MUC16, MUC17, MUC21, MUC3A, MUC4, MUC5B, MUC6, MUCL3, MVB12B, MYL9, MYLK, MYOM1, MYRF, MYT1L, NAIP, NAV2, NCF2, NCKAP5L, NDRG2, NDRG4, NEURL1B, NFASC, NFKBIE, NHSL2, NIBAN3, NOS1, NRP2, NTNG2, NTRK3, NUDT16, NUP62CL, NUPR1, NUTM2D, NYNRIN, OAS3, OBSCN, P4HA2, PALLD, PAPPA, PARP14, PARP9, PAX6, PAX8, PCDH12, PCDH9, PCSK6, PELI2, PGBD5, PHLDB1, PHOSPHO1, PIK3R6, PITPNM3, PKDREJ, PKP4, PLEKHA1, PLEKHG3, PLEKHH1, PLSCR1, PRCD, PRDM1, PRELP, PRIMA1, PRKCA, PROM2, PTCH2, PTGER4, PTK7, PTPRB, PTPRG, PXDN, RAB29, RAB3B, RAB6B, RAPGEF3, RASGEF1A, RASGRP2, RBPMS, RELL1, RGMA, RGS1, RGS12, RGSL1, RHOV, RILPL1, RIMS3, RNASEL, RND2, RNF130, RORC, RP1L1, RPH3A, RSAD2, RTL6, RUSC2, S100A9, SACK1F, SAG, SAMD9L, SAMSN1, SATB2, SCML2, SCN3A, SCN4B, SCRT2, SCUBE1, SDC3, SDK2, SDR42E1, SEC24A, SELL, SEMA7A, SH2D3C, SH3PXD2B, SHC3, SLAMF1, SLAMF7, SLC12A8, SLC13A4, SLC17A7, SLC1A1, SLC22A23, SLC24A4, SLC2A10, SLC47A2, SLC4A1, SLC5A10, SLCO2B1, SMAD6, SMPD3, SNX33, SOCS3, SPATA31H1, SPDYE16, SPEG, SPP1, SPRN, SPTB, SRGAP1, SRGAP2, SRGAP3, SRGN, SSC5D, ST8SIA2, STARD5, STAT1, STAT3, STRC, SUB1, SULT1A1, SV2B, SVEP1, SYNM, SYT15, TACC2, TAF1D, TAP1, TBC1D16, TBC1D30, TBC1D4, TBC1D9, TCEA2, TCHH, TDRD7, TEX9, TF, TFCP2L1, THSD4, THSD7A, TICAM2, TIMM8B, TLE1, TLR4, TMEM107, TMEM132B, TMEM178B, TNFAIP3, TNFRSF14, TNFRSF1A, TNFRSF8, TNFSF9, TNR, TNS1, TOGARAM2, TPM2, TRAF1, TRIM29, TRIP10, TRPM3, TRPM4, TRPS1, TRPV2, TTC28, TUBB2B, TXNIP, TYROBP, USP18, USP44, USP6, VCAN, VNN1, VSTM4, WDFY1, WDR74, WFS1, WNT10A, XAF1, XKR4, XKR7, ZAN, ZBED2, ZBED3, ZBTB20, ZBTB32, ZBTB8B, ZFHX4, ZNF239, ZNF385B, ZNF518B, ZNF528, ZNF549, ZNF595, ZNF613, ZNF618, ZNF665
Column: LSA-2021-01355_TableS6.xlsx-Table_S6-Table_S6_Differentially_expressed_genes_between_the_BL_NSG_mouse_models_and_BL_patient_tumors

Genes (491): ABCG4, ABTB2, ACACB, ACTN1, ACVR2B, ADARB1, ADCY9, ADD2, ADGRF1, ADGRL1, ADH1B, AFF2, AFF3, AGAP1, AHNAK, AKAP12, ALDH7A1, ALPK2, ALPK3, AMOTL1, ANGPTL6, ANK1, ANK3, ANKMY2, APOBEC3B, APOE, ARHGAP31, ARHGAP44, ARHGEF28, ARID3A, ARK2C, ARRB1, ART4, ASPH, ATP2B4, AZGP1, B3GAT1, B3GNT9, BAHCC1, BATF, BATF3, BCL2, BCL2A1, BHLHE40, BID, BMP3, CA12, CACNA1C, CACNB3, CALN1, CATSPERH, CCDC50, CCDC80, CCDC9B, CCL22, CCL3, CCL3L3, CCL4, CCL4L2, CCND2, CCR7, CD109, CD163, CD209, CD226, CD274, CD300E, CD34, CD4, CD40, CD44, CD58, CD6, CD70, CD80, CDH13, CDH23, CELSR2, CFAP54, CFAP74, CHI3L1, CHI3L2, CHRNA4, CHST15, CILP, CKMT1A, CMPK2, COL27A1, COL6A3, CPEB4, CPNE2, CR1, CR2, CRISPLD2, CSF3R, CSRNP3, CTSB, CTSH, CYB561, CYB5R2, CYP46A1, DBN1, DDIT4, DDX60, DISP2, DNAAF1, DNAAF9, DNAJA4, DNAJB4, DNASE1L3, DNM1, DOCK5, DTX3L, DUSP16, DUSP5, DYSF, EBI3, ECHDC2, ECI2, EFCAB12, EIF4A2, ELK3, ELL2, EML6, EMP3, ENAM, ENPP2, EPSTI1, ERBB3, ERO1B, EXD3, FAIM2, FAM124A, FAM131B, FARP1, FAT2, FAT3, FBXO40, FCER1G, FCGR3A, FCGRT, FCRL1, FCRL4, FGD4, FLT4, FMO5, FN1, FNBP1, FNDC3A, FRMPD3, FSCN1, FYB1, GBP1, GBP2, GBP4, GDF15, GFRA1, GJC1, GNG2, GOLGA6L1, GOLGA6L22, GPAT2, GPR132, GPR183, GPRC5A, GRAPL, GRIK3, GRIN2A, GRIN2B, GRIN2C, GRM4, GTF2IRD1, GUCY1A2, H2BC12, H2BC12L, H2BC5, H2BC9, HCAR3, HEMGN, HERC6, HGF, HHIP, HIC1, HLA-DQA1, HLA-DQA2, HMCN2, ICAM1, ID3, IFI35, IFI44, IFI44L, IFI6, IFIH1, IFIT1, IFIT3, IFITM1, IGFN1, IGSF6, IL10, IL1R2, IL2RB, IL2RG, IL4I1, IL6ST, IL7R, ILDR2, INKA2, IQGAP2, ISG15, ITGA11, ITGA2B, ITSN1, JAK2, JAML, JUNB, KAZN, KCNA2, KCNB1, KCNH1, KCNJ12, KCNJ6, KCNK12, KCTD19, KIAA1549, KIAA1549L, KIF3C, KLF15, KLF2, KLK1, KREMEN1, KSR2, LAMB2, LAMP3, LFNG, LGALS1, LGALS3BP, LIPG, LMNA, LOC122526780, LRP1, LRP6, LRRC49, LTA, LY6E, LY75, LY75-CD302, LZTFL1, MAP10, MAP1B, MAPK8IP2, MAPT, MCAM, MCF2L2, MDGA1, MFGE8, MGAM, MICAL2, MIMS2, MLLT3, MLYCD, MMP9, MPIG6B, MS4A14, MS4A6A, MTARC1, MTERF2, MUC12, MUC16, MUC17, MUC21, MUC3A, MUC4, MUC5B, MUC6, MUCL3, MVB12B, MYL9, MYLK, MYOM1, MYRF, MYT1L, NAIP, NAV2, NCF2, NCKAP5L, NDRG2, NDRG4, NEURL1B, NFASC, NFKBIE, NHSL2, NIBAN3, NOS1, NRP2, NTNG2, NTRK3, NUDT16, NUP62CL, NUPR1, NUTM2D, NYNRIN, OAS3, OBSCN, P4HA2, PALLD, PAPPA, PARP14, PARP9, PAX6, PAX8, PCDH12, PCDH9, PCSK6, PELI2, PGBD5, PHLDB1, PHOSPHO1, PIK3R6, PITPNM3, PKDREJ, PKP4, PLEKHA1, PLEKHG3, PLEKHH1, PLSCR1, PRCD, PRDM1, PRELP, PRIMA1, PRKCA, PROM2, PTCH2, PTGER4, PTK7, PTPRB, PTPRG, PXDN, RAB29, RAB3B, RAB6B, RAPGEF3, RASGEF1A, RASGRP2, RBPMS, RELL1, RGMA, RGS1, RGS12, RGSL1, RHOV, RILPL1, RIMS3, RNASEL, RND2, RNF130, RORC, RP1L1, RPH3A, RSAD2, RTL6, RUSC2, S100A9, SACK1F, SAG, SAMD9L, SAMSN1, SATB2, SCML2, SCN3A, SCN4B, SCRT2, SCUBE1, SDC3, SDK2, SDR42E1, SEC24A, SELL, SEMA7A, SH2D3C, SH3PXD2B, SHC3, SLAMF1, SLAMF7, SLC12A8, SLC13A4, SLC17A7, SLC1A1, SLC22A23, SLC24A4, SLC2A10, SLC47A2, SLC4A1, SLC5A10, SLCO2B1, SMAD6, SMPD3, SNX33, SOCS3, SPATA31H1, SPDYE16, SPEG, SPP1, SPRN, SPTB, SRGAP1, SRGAP2, SRGAP3, SRGN, SSC5D, ST8SIA2, STARD5, STAT1, STAT3, STRC, SUB1, SULT1A1, SV2B, SVEP1, SYNM, SYT15, TACC2, TAF1D, TAP1, TBC1D16, TBC1D30, TBC1D4, TBC1D9, TCEA2, TCHH, TDRD7, TEX9, TF, TFCP2L1, THSD4, THSD7A, TICAM2, TIMM8B, TLE1, TLR4, TMEM107, TMEM132B, TMEM178B, TNFAIP3, TNFRSF14, TNFRSF1A, TNFRSF8, TNFSF9, TNR, TNS1, TOGARAM2, TPM2, TRAF1, TRIM29, TRIP10, TRPM3, TRPM4, TRPS1, TRPV2, TTC28, TUBB2B, TXNIP, TYROBP, USP18, USP44, USP6, VCAN, VNN1, VSTM4, WDFY1, WDR74, WFS1, WNT10A, XAF1, XKR4, XKR7, ZAN, ZBED2, ZBED3, ZBTB20, ZBTB32, ZBTB8B, ZFHX4, ZNF239, ZNF385B, ZNF518B, ZNF528, ZNF549, ZNF595, ZNF613, ZNF618, ZNF665
Column: LSA-2021-01355_TableS6.xlsx-Table_S6-Unnamed_1

Paper: PMC9990458 (part 2 of 2)
